Source: Rummagene, which extracts columns of genes from supplementary tables. Genes are given as human symbols even where the study used another organism, and not in the table's order.

Genes (8): ABCC10, HLA-DRB1, IL4I1, NAA10, NARS1, RNASEL, TECPR2, WWOX
Column: 41593_2022_1161_MOESM2_ESM.xlsx-Table_S3-Unnamed_1219

Genes (7): BBS4, GTF3C5, HLA-DRB4, KCNQ5, RPS6KA4, SIK1, STAT4
Column: 41593_2022_1161_MOESM2_ESM.xlsx-Table_S3-Unnamed_1220

Genes (8): CMTM3, FXN, HLA-G, OSTC, PNMA8B, RFTN1, SLC30A7, SNRK
Column: 41593_2022_1161_MOESM2_ESM.xlsx-Table_S3-Unnamed_1221

Genes (8): ANK1, BTN2A1, CD33, HFE, LMTK1, PJVK, SLC6A20, TFE3
Column: 41593_2022_1161_MOESM2_ESM.xlsx-Table_S3-Unnamed_1222

Genes (6): LRP10, LUZP2, MLC1, PRUNE1, TM4SF20, ZW10
Column: 41593_2022_1161_MOESM2_ESM.xlsx-Table_S3-Unnamed_1223

Genes (7): ASH1L, CD58, HLTF, MAP3K8, MKRN2, RPL36A-HNRNPH2, SPTBN5
Column: 41593_2022_1161_MOESM2_ESM.xlsx-Table_S3-Unnamed_1224

Genes (8): CHRNA1, HMBOX1, KCNH8, LDB1, MRS2, PHC1, SAT1, STMN1
Column: 41593_2022_1161_MOESM2_ESM.xlsx-Table_S3-Unnamed_1225

Genes (7): ABHD3, DNASE2, GPR61, HMG20B, LAMB3, RTCB, ZNF423
Column: 41593_2022_1161_MOESM2_ESM.xlsx-Table_S3-Unnamed_1226

Genes (8): C5orf34, CDYL, HMGA2, MORN1, SERPINE2, SGMS2, SLC2A6, SRCAP
Column: 41593_2022_1161_MOESM2_ESM.xlsx-Table_S3-Unnamed_1227

Genes (7): ACLY, AK1, ERICH1, GARRE1, HMGB1, IMPA2, NBAS
Column: 41593_2022_1161_MOESM2_ESM.xlsx-Table_S3-Unnamed_1228

Genes (7): GRAMD1C, MATR3, NUDT7, PCP4, PPP2R5D, PRCP, XPNPEP1
Column: 41593_2022_1161_MOESM2_ESM.xlsx-Table_S3-Unnamed_1229

Genes (8): CCDC15, HMGCS1, KCNB1, KLHL8, LUM, RAMP2, SOCS3, ZNF487
Column: 41593_2022_1161_MOESM2_ESM.xlsx-Table_S3-Unnamed_1230

Genes (8): ASIC1, HMGN3, NUP50, OAS3, OXR1, STK17B, TIMM8A, ZBTB18
Column: 41593_2022_1161_MOESM2_ESM.xlsx-Table_S3-Unnamed_1231

Genes (8): ARHGAP45, CFAP161, CX3CR1, EEF1AKMT3, FKBPL, KRABD3, MECOM, RAB22A
Column: 41593_2022_1161_MOESM2_ESM.xlsx-Table_S3-Unnamed_1232

Genes (8): ABCC9, ARHGAP33, GGPS1, GRIN2A, GTF2IRD1, HNF1B, LYPD2, ZBTB45
Column: 41593_2022_1161_MOESM2_ESM.xlsx-Table_S3-Unnamed_1233

Genes (8): AHCTF1, HNMT, PRDM2, PTDSS1, PVR, RLBP1, RNF187, SLC22A15
Column: 41593_2022_1161_MOESM2_ESM.xlsx-Table_S3-Unnamed_1234

Genes (8): AGTRAP, AQP4, HNRNPA0, KLRG1, MASP1, NOTCH2, PLCG1, SEC11A
Column: 41593_2022_1161_MOESM2_ESM.xlsx-Table_S3-Unnamed_1235

Genes (8): HNRNPD, PRKCI, RSPH1, SYNPO, TAS2R39, TXNIP, VANGL1, ZNF366
Column: 41593_2022_1161_MOESM2_ESM.xlsx-Table_S3-Unnamed_1236

Genes (7): ESD, GTF2A1, HNRNPF, NUP42, NXPH3, PIGV, SERPING1
Column: 41593_2022_1161_MOESM2_ESM.xlsx-Table_S3-Unnamed_1237

Genes (7): HNRNPLL, HNRNPU, IGF2, IL2RG, S100A9, SEC22B, WDR1
Column: 41593_2022_1161_MOESM2_ESM.xlsx-Table_S3-Unnamed_1238

Genes (7): DNAJC8, GAA, GMCL1, HNRNPH2, PLCE1, RNPEPL1, XKRX
Column: 41593_2022_1161_MOESM2_ESM.xlsx-Table_S3-Unnamed_1239

Genes (6): HNRNPLL, LILRA1, OSBPL1A, RTN4, TANGO2, WDR90
Column: 41593_2022_1161_MOESM2_ESM.xlsx-Table_S3-Unnamed_1240

Genes (8): ADSS1, BCAR3, C1orf116, CUEDC1, HOMER1, PRMT2IP, SDHB, VAMP2
Column: 41593_2022_1161_MOESM2_ESM.xlsx-Table_S3-Unnamed_1241

Genes (6): CELSR2, DKC1, GATAD1, HOPX, SELENBP1, SIX4
Column: 41593_2022_1161_MOESM2_ESM.xlsx-Table_S3-Unnamed_1242

Genes (8): CPAMD8, FTCD, HOXA1, NUP160, PHYHIPL, PLEKHA7, PLP1, STAT3
Column: 41593_2022_1161_MOESM2_ESM.xlsx-Table_S3-Unnamed_1243

Genes (8): CBX5, DENND1C, FAIM, HOXD1, NCKAP1, POLR2J2, PSMF1, RNF11
Column: 41593_2022_1161_MOESM2_ESM.xlsx-Table_S3-Unnamed_1244

Genes (8): HPRT1, IRAG2, MAFB, MOV10, NUP205, PAN2, SLC25A36, TMEM51
Column: 41593_2022_1161_MOESM2_ESM.xlsx-Table_S3-Unnamed_1245

Genes (7): ARID5B, HPX, KMT2A, TDRD7, TNFRSF21, YJU2B, ZGPAT
Column: 41593_2022_1161_MOESM2_ESM.xlsx-Table_S3-Unnamed_1246

Genes (8): AP4S1, CACNA2D2, HASPIN, HRAS, KLF1, SMAD2, STRN4, TNFRSF21
Column: 41593_2022_1161_MOESM2_ESM.xlsx-Table_S3-Unnamed_1247

Genes (8): CHST14, HS3ST3B1, IFNA21, LRRC8D, LTAP1, MICAL1, SOCS2, TKTL1
Column: 41593_2022_1161_MOESM2_ESM.xlsx-Table_S3-Unnamed_1248

Genes (7): CDK14, CSRNP1, HS3ST5, MAP7, NDUFS1, PSMD14, SLC6A7
Column: 41593_2022_1161_MOESM2_ESM.xlsx-Table_S3-Unnamed_1249

Genes (8): ACKR3, ARHGEF26, ASRGL1, HS6ST2, PAM16, POP4, STUB1, UTRN
Column: 41593_2022_1161_MOESM2_ESM.xlsx-Table_S3-Unnamed_1250

Genes (8): ALAS2, ANKRD27, ERLIN2, GPER1, HSD3B7, NOL4L, ROBO4, SPAG1
Column: 41593_2022_1161_MOESM2_ESM.xlsx-Table_S3-Unnamed_1251

Genes (8): AIRE, CATSPER1, CDCP1, FAM117B, GP9, HSP90AA1, PIK3CA, UBAP2L
Column: 41593_2022_1161_MOESM2_ESM.xlsx-Table_S3-Unnamed_1252

Genes (8): ATP6V1C1, CATSPERQ, HSP90B1, P3H4, PAQR3, SLC17A5, SNAP23, STK17B
Column: 41593_2022_1161_MOESM2_ESM.xlsx-Table_S3-Unnamed_1253

Genes (7): BCKDHA, EVI2B, FAM43A, FBXO25, HSPA1A, KCTD15, OTULINL
Column: 41593_2022_1161_MOESM2_ESM.xlsx-Table_S3-Unnamed_1254

Genes (8): ATAD3B, EGR4, HSPA1B, LGI1, NIBAN1, PURA, SERP1, SOX2
Column: 41593_2022_1161_MOESM2_ESM.xlsx-Table_S3-Unnamed_1255

Genes (7): ATXN7L3B, BOC, HSPA1L, MKRN1, NDUFA1, PPP1R12A, SOWAHC
Column: 41593_2022_1161_MOESM2_ESM.xlsx-Table_S3-Unnamed_1256

Genes (8): AGT, ARF5, BCL6, CMPK2, DDX46, HSPA6, KDM1A, ZNF691
Column: 41593_2022_1161_MOESM2_ESM.xlsx-Table_S3-Unnamed_1257

Genes (8): C3orf38, CPEB3, CREB5, ENO2, HDAC9, HSPA9, RTL9, TIPARP
Column: 41593_2022_1161_MOESM2_ESM.xlsx-Table_S3-Unnamed_1258

Genes (7): CCNG2, HSPB1, MOCS1, PCMTD1, PSKH1, TAF10, ZNF91
Column: 41593_2022_1161_MOESM2_ESM.xlsx-Table_S3-Unnamed_1259

Genes (8): AMN1, CCNG1, CCP110, COMMD4, HSPB2, IFIH1, MME, NAGS
Column: 41593_2022_1161_MOESM2_ESM.xlsx-Table_S3-Unnamed_1260

Genes (7): HLA-DMA, HSPB3, NAALADL1, POLL, RPGR, RPS16, WDR81
Column: 41593_2022_1161_MOESM2_ESM.xlsx-Table_S3-Unnamed_1261

Genes (8): COLQ, HSPB6, LENG8, MAST4, PPP1R14C, TFG, TMEM87A, TRIP10
Column: 41593_2022_1161_MOESM2_ESM.xlsx-Table_S3-Unnamed_1262

Genes (8): CHST7, COBLL1, CTDSPL, DIXDC1, HSPB8, KMT2C, RASGRF1, STK10
Column: 41593_2022_1161_MOESM2_ESM.xlsx-Table_S3-Unnamed_1263

Genes (7): CUL1, HSFY1, HSPBP1, IFT43, MYL12A, NECTIN1, RNF126
Column: 41593_2022_1161_MOESM2_ESM.xlsx-Table_S3-Unnamed_1264

Genes (8): BLMH, CCDC69, LGALSL, MEF2C, NUPR1, SYNPO2, WNT1, ZBED4
Column: 41593_2022_1161_MOESM2_ESM.xlsx-Table_S3-Unnamed_1265

Genes (8): ALX3, CRTAC1, GPI, HTATIP2, MYL5, NCAPH2, NFE2L2, POMT2
Column: 41593_2022_1161_MOESM2_ESM.xlsx-Table_S3-Unnamed_1266

Genes (7): ALMS1, DAPP1, HEXB, HTR1B, NCOA2, SLC15A3, TBC1D8
Column: 41593_2022_1161_MOESM2_ESM.xlsx-Table_S3-Unnamed_1267

Genes (8): BSG, COX7B, GABRB2, HTR2A, LARP7, PCDHGB1, PIGC, THBS1
Column: 41593_2022_1161_MOESM2_ESM.xlsx-Table_S3-Unnamed_1268

Genes (8): DUS2, FEN1, HTR2C, NSMCE2, SLFN5, TGIF1, TOMM34, TSNAX
Column: 41593_2022_1161_MOESM2_ESM.xlsx-Table_S3-Unnamed_1269

Genes (8): CLIP1, FOXS1, HTR3A, LRP5, LYRM1, PTK2, SMAD1, ZNF124
Column: 41593_2022_1161_MOESM2_ESM.xlsx-Table_S3-Unnamed_1270

Genes (8): DOLPP1, FTSJ3, GALNS, GNB1, HTR3C, KDM6B, MORN5, ST14
Column: 41593_2022_1161_MOESM2_ESM.xlsx-Table_S3-Unnamed_1271

Genes (8): CYTH1, HTR3E, IFNAR1, LGI4, OXR1, PROX2, SAMD14, SUFU
Column: 41593_2022_1161_MOESM2_ESM.xlsx-Table_S3-Unnamed_1272

Genes (7): BTK, DR1, HTR4, SLC25A13, TBX19, TMC7, TMEM121B
Column: 41593_2022_1161_MOESM2_ESM.xlsx-Table_S3-Unnamed_1273

Genes (8): GNB5, HTR5A, LTBP1, PEX6, RFNG, RUNX2, TAF7L, TBC1D9
Column: 41593_2022_1161_MOESM2_ESM.xlsx-Table_S3-Unnamed_1274

Genes (7): BABAM2, HVCN1, NDUFS2, PTPN11, RRM2, TMED9, UBXN7
Column: 41593_2022_1161_MOESM2_ESM.xlsx-Table_S3-Unnamed_1275

Genes (8): BLVRA, CSTB, ERBB3, EVC2, HYLS1, LCP2, QKI, SCRT2
Column: 41593_2022_1161_MOESM2_ESM.xlsx-Table_S3-Unnamed_1276

Genes (8): ATXN2L, FSTL1, ICA1, INTS1, LIPT1, LPAR1, POLE3, TACR3
Column: 41593_2022_1161_MOESM2_ESM.xlsx-Table_S3-Unnamed_1277

Genes (8): CRADD, DACH2, HNRNPH3, ICAM1, MAP2K1, MATN2, SLC39A1, TAF9
Column: 41593_2022_1161_MOESM2_ESM.xlsx-Table_S3-Unnamed_1278

Genes (8): ASB2, BNIP2, ID3, IFITM5, NUMB, RNASEH2A, SIGLEC10, ZNF641
Column: 41593_2022_1161_MOESM2_ESM.xlsx-Table_S3-Unnamed_1279

Genes (7): BCL2, IDH3B, MRPL1, RSU1, S100A6, TAF6, TFAP2A
Column: 41593_2022_1161_MOESM2_ESM.xlsx-Table_S3-Unnamed_1280

Genes (8): AHCTF1, ALG13, BEND3, IDH3G, IRAK1, MANBA, NCAM1, RPS19
Column: 41593_2022_1161_MOESM2_ESM.xlsx-Table_S3-Unnamed_1281

Genes (7): ABCC10, ADAR, FAM13A, IDI1, PPRC1, TIMP2, TUB
Column: 41593_2022_1161_MOESM2_ESM.xlsx-Table_S3-Unnamed_1282

Genes (8): GRAMD4, IER3, MICU2, PTPN21, REEP4, SLC22A15, SPAG7, TAF4
Column: 41593_2022_1161_MOESM2_ESM.xlsx-Table_S3-Unnamed_1283

Genes (7): CAVIN2, HSBP1, IER5L, NSD1, RABGAP1, TIMM17A, TUG1
Column: 41593_2022_1161_MOESM2_ESM.xlsx-Table_S3-Unnamed_1284

Genes (8): ADI1, CPD, IFI16, POR, SRP54, TCTN1, TSPYL1, ZNF35
Column: 41593_2022_1161_MOESM2_ESM.xlsx-Table_S3-Unnamed_1285

Genes (8): CACNA2D3, GLB1L2, IFIT3, LLGL1, NEURL3, OMG, TRAK2, ZRANB3
Column: 41593_2022_1161_MOESM2_ESM.xlsx-Table_S3-Unnamed_1286

Genes (8): ARHGAP26, GDPD5, H2AC17, IFITM1, KALRN, MAPK14, SLC6A5, WNT9B
Column: 41593_2022_1161_MOESM2_ESM.xlsx-Table_S3-Unnamed_1287

Genes (7): ATP6V0A2, CC2D1B, ETFB, GPR27, IFITM2, ISG20L2, LSM1
Column: 41593_2022_1161_MOESM2_ESM.xlsx-Table_S3-Unnamed_1288

Genes (8): IFITM3, KDELR2, MAGEB2, NFKB1, TLCD4, TOMM34, VSNL1, ZRANB3
Column: 41593_2022_1161_MOESM2_ESM.xlsx-Table_S3-Unnamed_1289

Genes (8): GJC2, IFNG, IL17RC, PUDP, RC3H2, SLC26A11, SOD2, TGFB2
Column: 41593_2022_1161_MOESM2_ESM.xlsx-Table_S3-Unnamed_1290

Genes (7): ALG12, CSNK1A1, IFT81, LSR, SLC20A1, SPRY2, TBXA2R
Column: 41593_2022_1161_MOESM2_ESM.xlsx-Table_S3-Unnamed_1291

Genes (8): CCSAP, CDIPT, FLNA, HADHB, IGBP1, NUDT21, RABGGTB, TAF1
Column: 41593_2022_1161_MOESM2_ESM.xlsx-Table_S3-Unnamed_1292

Genes (8): ATL1, COL4A5, FBXO28, IGDCC3, POP7, RAB23, RAB3GAP2, ZKSCAN2
Column: 41593_2022_1161_MOESM2_ESM.xlsx-Table_S3-Unnamed_1293

Genes (8): ATP6V0A1, EIF2B5, IGF2, NEU3, SEPHS1, SPTY2D1, TAB2, TEK
Column: 41593_2022_1161_MOESM2_ESM.xlsx-Table_S3-Unnamed_1294

Genes (7): ADAM22, DMPK, IFNLR1, IGFBP4, MYO1G, TACSTD2, TOGARAM1
Column: 41593_2022_1161_MOESM2_ESM.xlsx-Table_S3-Unnamed_1295

Genes (8): BCL11A, EPS15, IGFBP5, NAGLU, PARP12, REPS2, SEC24D, ZBTB16
Column: 41593_2022_1161_MOESM2_ESM.xlsx-Table_S3-Unnamed_1296

Genes (8): ABHD18, AXIN2, BTN2A1, FGF11, GBA2, HSPA1L, IGFBP7, ZNRF1
Column: 41593_2022_1161_MOESM2_ESM.xlsx-Table_S3-Unnamed_1297

Genes (7): AHSG, CDC6, ENOSF1, IGFBPL1, KDELR3, NR2C1, WIPI2
Column: 41593_2022_1161_MOESM2_ESM.xlsx-Table_S3-Unnamed_1298

Genes (7): ACTR5, AKR1C3, COL6A1, GNA12, INPP5K, NSL1, PDGFA
Column: 41593_2022_1161_MOESM2_ESM.xlsx-Table_S3-Unnamed_1299

Genes (7): CC2D1A, GATA1, GNAQ, ITGB3BP, MS4A1, MYO16, SLC27A4
Column: 41593_2022_1161_MOESM2_ESM.xlsx-Table_S3-Unnamed_1300

Genes (7): ATP5MC2, CLEC7A, ELP4, ENDOD1, LMBRD1, SCRN3, TCF7L1
Column: 41593_2022_1161_MOESM2_ESM.xlsx-Table_S3-Unnamed_1301

Genes (8): CHL1, COL4A2, GALK2, IGHMBP2, KCNS3, PKMYT1, STAT5B, ZNHIT3
Column: 41593_2022_1161_MOESM2_ESM.xlsx-Table_S3-Unnamed_1302

Genes (7): AIFM3, ATP7A, GJC2, GNPDA1, HYOU1, TMOD1, XYLT1
Column: 41593_2022_1161_MOESM2_ESM.xlsx-Table_S3-Unnamed_1303

Genes (8): ACSL6, FFAR3, IGL, LMAN1, MAL, SBNO2, WDR13, ZYG11B
Column: 41593_2022_1161_MOESM2_ESM.xlsx-Table_S3-Unnamed_1304

Genes (7): CASTOR1, DYRK1B, IGFBP2, IGLL1, KAT6A, SDHAF1, SEC23B
Column: 41593_2022_1161_MOESM2_ESM.xlsx-Table_S3-Unnamed_1305

Genes (7): AFTPH, AMT, B3GALT6, GALE, INTS14, RALGPS1, RPS6KA1
Column: 41593_2022_1161_MOESM2_ESM.xlsx-Table_S3-Unnamed_1306

Genes (7): IKBIP, ITPA, NXPH1, SUSD3, TBC1D2B, TBKBP1, UQCRH
Column: 41593_2022_1161_MOESM2_ESM.xlsx-Table_S3-Unnamed_1307

Genes (8): AASS, ANO2, GABARAPL1, IKZF1, POP7, RGPD2, RPS3, TRIM9
Column: 41593_2022_1161_MOESM2_ESM.xlsx-Table_S3-Unnamed_1308

Genes (7): ATG3, DGCR2, ERP29, IL12A, PFAS, PGRMC1, STK17A
Column: 41593_2022_1161_MOESM2_ESM.xlsx-Table_S3-Unnamed_1309

Genes (8): DENND5A, IL13, OGT, OTUD4, SASH3, UNC119, XPO6, ZNF76
Column: 41593_2022_1161_MOESM2_ESM.xlsx-Table_S3-Unnamed_1310

Genes (7): ATXN7, CDCA5, CHIC1, DPM1, IGF1, IL17A, SLC46A3
Column: 41593_2022_1161_MOESM2_ESM.xlsx-Table_S3-Unnamed_1311

Genes (8): CD5, DR1, FGF3, IL17RB, NUMBL, RAB39A, SLC39A6, USP6NL
Column: 41593_2022_1161_MOESM2_ESM.xlsx-Table_S3-Unnamed_1312

Genes (7): CASTOR1, DHX8, FRK, ICE1, IL18R1, MBD5, S1PR2
Column: 41593_2022_1161_MOESM2_ESM.xlsx-Table_S3-Unnamed_1313

Genes (8): GGA3, IL1B, KCNK9, MTRR, RIOK1, SLC24A1, SYT11, TOMM7
Column: 41593_2022_1161_MOESM2_ESM.xlsx-Table_S3-Unnamed_1314

Genes (8): HERPUD2, ICOSLG, IL1R1, MACC1, NPDC1, RXRB, SLC35C1, TRIM56
Column: 41593_2022_1161_MOESM2_ESM.xlsx-Table_S3-Unnamed_1315

Genes (8): APOBEC3G, CRKL, GGA2, IL1R2, SMIM14, STAT3, XK, ZFAND2B
Column: 41593_2022_1161_MOESM2_ESM.xlsx-Table_S3-Unnamed_1316

Genes (8): FAM3C, GPA33, IL1RAPL1, KCMF1, NLRC5, P3H2, PIGX, RBM42
Column: 41593_2022_1161_MOESM2_ESM.xlsx-Table_S3-Unnamed_1317

Genes (8): CCT5, GAD2, GNA12, GOLGA1, GOLPH3L, IL1RAPL2, RING1, WNT7A
Column: 41593_2022_1161_MOESM2_ESM.xlsx-Table_S3-Unnamed_1318

Genes (8): DMWD, IER2, IL20RB, MCOLN1, NDUFAF6, P4HA1, SHMT1, TP53BP1
Column: 41593_2022_1161_MOESM2_ESM.xlsx-Table_S3-Unnamed_1319

Genes (8): AIMP2, ATP5MC1, DYNLT1, ERCC4, IL21R, JMY, NSL1, RFX1
Column: 41593_2022_1161_MOESM2_ESM.xlsx-Table_S3-Unnamed_1320

Genes (7): ACBD3, DKK3, FBXO3, GPI, HSPA8, IL23A, SYNGAP1
Column: 41593_2022_1161_MOESM2_ESM.xlsx-Table_S3-Unnamed_1321

Genes (7): CTTN, EEF1B2, IFNLR1, NDUFA12, NNAT, PHF19, TAX1BP1
Column: 41593_2022_1161_MOESM2_ESM.xlsx-Table_S3-Unnamed_1322

Genes (7): AFG2A, EIF2AK1, IL2RB, LTBP4, NR1I2, SLC25A43, ZDHHC20
Column: 41593_2022_1161_MOESM2_ESM.xlsx-Table_S3-Unnamed_1323

Genes (8): ARSB, ICMT, IL32, RPL22, SIGLEC11, SLC25A40, TEP1, TESK1
Column: 41593_2022_1161_MOESM2_ESM.xlsx-Table_S3-Unnamed_1324

Genes (8): DNA2, IL34, LST1, PHF7, POLR3E, PRKCH, PRP4K, TRMT1
Column: 41593_2022_1161_MOESM2_ESM.xlsx-Table_S3-Unnamed_1325

Genes (8): CHADL, CTTNBP2, DCK, EDN1, IL4R, MTERF4, NRCAM, YARS1
Column: 41593_2022_1161_MOESM2_ESM.xlsx-Table_S3-Unnamed_1326

Genes (8): ATXN7L2, IL5, PLA2G15, PRKAB2, PRPF40A, SERPINA4, SMARCA4, TMCC3
Column: 41593_2022_1161_MOESM2_ESM.xlsx-Table_S3-Unnamed_1327

Genes (8): BSG, CELSR2, COL11A1, IL6, IMPA2, KIFC3, S100A10, SH2D3A
Column: 41593_2022_1161_MOESM2_ESM.xlsx-Table_S3-Unnamed_1328

Genes (8): ANK3, GALM, IL6ST, ITSN2, KATNAL2, LDOC1, RIOK2, SOCS7
Column: 41593_2022_1161_MOESM2_ESM.xlsx-Table_S3-Unnamed_1329

Genes (7): ADCY1, APBB3, CXCL8, GHRH, MTX2, RBM38, SRI
Column: 41593_2022_1161_MOESM2_ESM.xlsx-Table_S3-Unnamed_1330

Genes (8): ARSB, C5AR1, IMMP2L, PIGH, PSEN1, RHEX, SRGAP2, TESC
Column: 41593_2022_1161_MOESM2_ESM.xlsx-Table_S3-Unnamed_1331

Genes (6): INA, KCNQ2, OSBPL2, OTUD6B, OXCT1, SPTBN1
Column: 41593_2022_1161_MOESM2_ESM.xlsx-Table_S3-Unnamed_1332

Genes (7): CNTN6, INCENP, MAP2K2, POMT1, RPL36AL, TRPC4AP, TSSC4
Column: 41593_2022_1161_MOESM2_ESM.xlsx-Table_S3-Unnamed_1333

Genes (7): GBF1, GPI, ING3, IRAK1, PPA1, SV2A, TPX2
Column: 41593_2022_1161_MOESM2_ESM.xlsx-Table_S3-Unnamed_1334

Genes (8): ARFGAP1, ARIH2, ESX1, GAS7, HACL1, INMT, PNN, STAT2
Column: 41593_2022_1161_MOESM2_ESM.xlsx-Table_S3-Unnamed_1335

Genes (8): EML3, INPP1, ODF2L, TADA1, TBP, TP53BP2, VAMP1, VPS29
Column: 41593_2022_1161_MOESM2_ESM.xlsx-Table_S3-Unnamed_1336

Genes (8): AASDHPPT, AKAP6, EFR3A, INPP4B, MPHOSPH10, PPBP, SYNJ2, USP12
Column: 41593_2022_1161_MOESM2_ESM.xlsx-Table_S3-Unnamed_1337

Genes (8): CLEC9A, CTNS, HIC2, INPP5B, ITGAV, MYDGF, NLRP3, TRAPPC6A
Column: 41593_2022_1161_MOESM2_ESM.xlsx-Table_S3-Unnamed_1338

Genes (7): CLIC5, INPP5D, INSR, PSME2, RPL28, TNFRSF1B, TOR1B
Column: 41593_2022_1161_MOESM2_ESM.xlsx-Table_S3-Unnamed_1339

Genes (8): CD300E, CHP1, GDF5, INPPL1, PEG3, SLC25A15, TAF1C, TNFAIP8
Column: 41593_2022_1161_MOESM2_ESM.xlsx-Table_S3-Unnamed_1340

Genes (8): C8orf33, DNAAF11, FNTB, INSM2, MAP4K5, SIGLEC10, TOR1B, ZNF337
Column: 41593_2022_1161_MOESM2_ESM.xlsx-Table_S3-Unnamed_1341

Genes (8): ANO4, C3orf18, INTS1, OTUB1, POLD3, PSMF1, UBE2O, UBR1
Column: 41593_2022_1161_MOESM2_ESM.xlsx-Table_S3-Unnamed_1342

Genes (8): CCR1, CFD, CREBBP, FAH, GNAI3, INTS6, ZMIZ1, ZNF627
Column: 41593_2022_1161_MOESM2_ESM.xlsx-Table_S3-Unnamed_1343

Genes (7): BCL2L2, INTU, MAG, PLA2G4B, PMM1, RAB5C, RNASEH2C
Column: 41593_2022_1161_MOESM2_ESM.xlsx-Table_S3-Unnamed_1344

Genes (7): ABCD3, DXO, IQCE, KARS1, LZIC, SLC7A7, VEGFB
Column: 41593_2022_1161_MOESM2_ESM.xlsx-Table_S3-Unnamed_1345

Genes (8): CENPF, CSRNP1, IQCF1, KCNA2, PHTF1, PMM2, SOD2, TFPI
Column: 41593_2022_1161_MOESM2_ESM.xlsx-Table_S3-Unnamed_1346

Genes (7): AMHR2, GPKOW, IL18RAP, IQCF2, MZF1, NECAB3, SPOCD1
Column: 41593_2022_1161_MOESM2_ESM.xlsx-Table_S3-Unnamed_1347

Genes (6): ABL1, CCNI, IQGAP2, MPRIP, MYO5A, PNMA6A
Column: 41593_2022_1161_MOESM2_ESM.xlsx-Table_S3-Unnamed_1348

Genes (7): AUTS2, IQGAP3, ITFG2, ITGB3, PTGS1, SFMBT1, TARS3
Column: 41593_2022_1161_MOESM2_ESM.xlsx-Table_S3-Unnamed_1349

Genes (8): CFL2, DHFR, IQSEC2, LGALS2, MTDH, NRGN, PARVG, PPP2R2D
Column: 41593_2022_1161_MOESM2_ESM.xlsx-Table_S3-Unnamed_1350

Genes (8): ALAD, AQP3, BMP15, CCNT1, IRAK1, RNASEH1, SLC26A6, YPEL1
Column: 41593_2022_1161_MOESM2_ESM.xlsx-Table_S3-Unnamed_1351

Genes (8): ARID4B, ARMH1, IFI6, IRF2BP2, KDM6A, OPLAH, VSIG2, WDR75
Column: 41593_2022_1161_MOESM2_ESM.xlsx-Table_S3-Unnamed_1352

Genes (7): ABRAXAS2, IL36R, ISG15, MEGF8, S100A10, SYNE2, TSHB
Column: 41593_2022_1161_MOESM2_ESM.xlsx-Table_S3-Unnamed_1353

Genes (8): DNAJB4, ELOVL5, GJC2, ISLR2, KIF5C, PARP10, RTN2, SAP30L
Column: 41593_2022_1161_MOESM2_ESM.xlsx-Table_S3-Unnamed_1354

Genes (8): BTN3A3, CAPNS1, DNASE1L1, ISOC1, MEGF9, NMI, SBNO1, SCD
Column: 41593_2022_1161_MOESM2_ESM.xlsx-Table_S3-Unnamed_1355

Genes (8): BLM, DNAJB2, ERBB2, IPO5, ITCH, LXN, NDUFS8, VDR
Column: 41593_2022_1161_MOESM2_ESM.xlsx-Table_S3-Unnamed_1356

Genes (7): CKAP2, DNAJC7, ICA1L, ITGA11, KCNS3, PDGFRB, ZNF41
Column: 41593_2022_1161_MOESM2_ESM.xlsx-Table_S3-Unnamed_1357

Genes (7): IKBIP, ITGA2, KCNN4, PLD1, SLC48A1, TSC22D1, XYLT1
Column: 41593_2022_1161_MOESM2_ESM.xlsx-Table_S3-Unnamed_1358

Genes (8): CIB1, CKB, HIGD1A, INA, ITGA2B, LHX4, USHBP1, ZSCAN26
Column: 41593_2022_1161_MOESM2_ESM.xlsx-Table_S3-Unnamed_1359

Genes (7): CHRNA4, DNAJB1, HLX, ITGA4, KAT6B, MED11, TLCD1
Column: 41593_2022_1161_MOESM2_ESM.xlsx-Table_S3-Unnamed_1360

Genes (8): BPNT2, CELF2, ITGA5, LYPD3, MSS51, TARBP1, TMBIM4, TOMM20
Column: 41593_2022_1161_MOESM2_ESM.xlsx-Table_S3-Unnamed_1361

Genes (8): CBFB, CFAP53, GRHL3, ITGAD, PSMG3, TRAT1, VENTX, ZNF195
Column: 41593_2022_1161_MOESM2_ESM.xlsx-Table_S3-Unnamed_1362

Genes (8): ANKRD34A, EML1, HAUS5, ITGAM, KLRC3, SAMD9, TBC1D22A, TUFM
Column: 41593_2022_1161_MOESM2_ESM.xlsx-Table_S3-Unnamed_1363

Genes (8): DDX3X, GPR162, ITGAX, PABPC5, PDE8A, SPMIP8, TOR1AIP1, UNG
Column: 41593_2022_1161_MOESM2_ESM.xlsx-Table_S3-Unnamed_1364

Genes (8): CCL8, EPB41L1, FAM219A, ITGB1, ITGB5, PCYT1A, PLOD1, SDCBP
Column: 41593_2022_1161_MOESM2_ESM.xlsx-Table_S3-Unnamed_1365

Genes (8): ACOT9, CDH3, IRF8, ITGB1BP1, PLPP5, SHC1, ZBTB14, ZNF133
Column: 41593_2022_1161_MOESM2_ESM.xlsx-Table_S3-Unnamed_1366

Genes (8): BCAT1, ITGB2, LYL1, PPIG, RBM15, SYT3, TIMM29, USH1C
Column: 41593_2022_1161_MOESM2_ESM.xlsx-Table_S3-Unnamed_1367

Genes (8): B3GALT6, DFFB, FIRRM, ITGB3, SGSH, SLC25A39, STAP2, ZFAND2B
Column: 41593_2022_1161_MOESM2_ESM.xlsx-Table_S3-Unnamed_1368

Genes (8): DHX15, DNAJC9, ITGB5, NXNL2, PRPF38B, RASSF5, STIL, TRAPPC9
Column: 41593_2022_1161_MOESM2_ESM.xlsx-Table_S3-Unnamed_1369

Genes (8): ANG, INPP5F, ITGA4, ITGB7, LIPA, ST6GALNAC6, STK4, VPS11
Column: 41593_2022_1161_MOESM2_ESM.xlsx-Table_S3-Unnamed_1370

Genes (8): BCR, CC2D1A, ITIH2, L3MBTL3, MAPK3, NFE2L3, PHF20, SAMD14
Column: 41593_2022_1161_MOESM2_ESM.xlsx-Table_S3-Unnamed_1371

Genes (7): ARHGAP22, DYRK2, EFTUD2, ITIH4, PHF19, RAB38, TRIOBP
Column: 41593_2022_1161_MOESM2_ESM.xlsx-Table_S3-Unnamed_1372

Genes (8): AHNAK, CCDC107, ITPKA, PGAP1, PREP, SDC4, TMEM109, TUBB2B
Column: 41593_2022_1161_MOESM2_ESM.xlsx-Table_S3-Unnamed_1373

Genes (7): ATRN, FNBP1L, ITPKB, MSL1, PTCHD1, TBC1D5, TSFM
Column: 41593_2022_1161_MOESM2_ESM.xlsx-Table_S3-Unnamed_1374

Genes (8): ARRDC1, CDC42SE2, GPSM2, ITPR1, NMU, PSMC2, SYPL1, TERF2IP
Column: 41593_2022_1161_MOESM2_ESM.xlsx-Table_S3-Unnamed_1375

Genes (8): APOL3, AQP10, INSIG2, ITSN2, PDGFRB, R3HDM2, RAMP1, SIT1
Column: 41593_2022_1161_MOESM2_ESM.xlsx-Table_S3-Unnamed_1376

Genes (8): DAB1, FAM13A, JAK1, PPM1A, RNPEPL1, TIPE3, UNC119, ZNF322
Column: 41593_2022_1161_MOESM2_ESM.xlsx-Table_S3-Unnamed_1377

Genes (8): DOLK, GALNT10, JAKMIP1, LRRC61, PEX5, POMGNT2, SDC4, XYLT2
Column: 41593_2022_1161_MOESM2_ESM.xlsx-Table_S3-Unnamed_1378

Genes (8): ADCK5, EPHX1, IL10, JARID2, RANGAP1, RO60, TCOF1, ZBBX
Column: 41593_2022_1161_MOESM2_ESM.xlsx-Table_S3-Unnamed_1379

Genes (8): ABCB8, CGGBP1, CYTIP, FEM1A, JDP2, MTMR1, PIP4K2A, STK32A
Column: 41593_2022_1161_MOESM2_ESM.xlsx-Table_S3-Unnamed_1380

Genes (8): AP4B1, CD164, FBRSL1, JMJD1C, LBH, NINJ2, PHLDB1, SLC6A4
Column: 41593_2022_1161_MOESM2_ESM.xlsx-Table_S3-Unnamed_1381

Genes (8): JMJD6, MEF2B, PHKG2, PINK1, PRR18, SECTM1, SRSF1, TMEM259
Column: 41593_2022_1161_MOESM2_ESM.xlsx-Table_S3-Unnamed_1382

Genes (7): CDC37, COX7B, GTF3C6, HLA-DPA1, JUN, RASA3, TBC1D2B
Column: 41593_2022_1161_MOESM2_ESM.xlsx-Table_S3-Unnamed_1383

Genes (8): CDCA7L, HHIP, JUNB, PEX19, POLR2L, PRICKLE3, SIVA1, TDG
Column: 41593_2022_1161_MOESM2_ESM.xlsx-Table_S3-Unnamed_1384

Genes (8): ACAA2, EID2, FUS, KALRN, NPHS1, SH3BGRL, SLC30A5, TRMT112
Column: 41593_2022_1161_MOESM2_ESM.xlsx-Table_S3-Unnamed_1385

Genes (8): AGTRAP, GLUL, IL2RG, KANK1, NDUFV2, PGK1, SLC35A5, SOCS2
Column: 41593_2022_1161_MOESM2_ESM.xlsx-Table_S3-Unnamed_1386

Genes (8): ANGEL2, ANXA2, AQP1, ARHGEF9, E2F3, GPX4, KATNA1, PEMT
Column: 41593_2022_1161_MOESM2_ESM.xlsx-Table_S3-Unnamed_1387

Genes (7): CXCL5, KATNAL2, NLRP3, PIAS1, TIE1, ZNF507, ZNRF1
Column: 41593_2022_1161_MOESM2_ESM.xlsx-Table_S3-Unnamed_1388

Genes (7): ADCK5, FKBP4, GALC, GNS, KAZN, MS4A3, TPP1
Column: 41593_2022_1161_MOESM2_ESM.xlsx-Table_S3-Unnamed_1389

Genes (8): DGKQ, KLHL41, MPZL1, REXO1, SLC25A26, SRGAP2B, TIMM17B, USP20
Column: 41593_2022_1161_MOESM2_ESM.xlsx-Table_S3-Unnamed_1390

Genes (8): CDK5R1, FAAH, FZD7, IDH2, KCNA5, MRPS30, SAT1, VWA5B2
Column: 41593_2022_1161_MOESM2_ESM.xlsx-Table_S3-Unnamed_1391

Genes (8): BRF1, CCDC102B, COL5A3, GAB2, KCNB1, PRPF40B, PTCHD4, TRAF3IP3
Column: 41593_2022_1161_MOESM2_ESM.xlsx-Table_S3-Unnamed_1392

Genes (8): CRH, IGF1R, KCNB2, KYAT3, MOB3C, NDUFAF2, SGMS2, SLC39A8
Column: 41593_2022_1161_MOESM2_ESM.xlsx-Table_S3-Unnamed_1393

Genes (8): APH1A, BRPF1, CIPC, KCNC1, PBX1, RABGAP1L, SC5D, USP7
Column: 41593_2022_1161_MOESM2_ESM.xlsx-Table_S3-Unnamed_1394

Genes (8): CCL8, ERI2, FADD, IGF1R, KCND1, PEBP1, PGM2, TUBA1A
Column: 41593_2022_1161_MOESM2_ESM.xlsx-Table_S3-Unnamed_1395

Genes (8): CRYL1, GYPE, KCND2, KCND3, NDUFB5, PHF11, PRMT3, ZBTB32
Column: 41593_2022_1161_MOESM2_ESM.xlsx-Table_S3-Unnamed_1396

Genes (8): CLRN1, DAPK1, KCND3, PLAUR, PNKD, SMIM43, VCL, ZNF44
Column: 41593_2022_1161_MOESM2_ESM.xlsx-Table_S3-Unnamed_1397

Genes (8): ATG5, CCNF, KCNE5, KIF21A, RABEP2, SQSTM1, STX1B, ZNF215
Column: 41593_2022_1161_MOESM2_ESM.xlsx-Table_S3-Unnamed_1398

Genes (8): KCNG1, KDM6B, KSR1, OGT, PAXIP1, PDIK1L, SLPI, SMCO4
Column: 41593_2022_1161_MOESM2_ESM.xlsx-Table_S3-Unnamed_1399

Genes (7): DOLK, FEM1C, HRK, KCNH3, MAX, NISCH, UBALD2
Column: 41593_2022_1161_MOESM2_ESM.xlsx-Table_S3-Unnamed_1400

Genes (7): DGKH, ERF, FAM3A, KCNH4, PERP, PRRX1, YARS1
Column: 41593_2022_1161_MOESM2_ESM.xlsx-Table_S3-Unnamed_1401

Genes (8): ABCC10, APBB1IP, FRYL, GATB, HES7, KCNIP4, LTBP2, RPL18
Column: 41593_2022_1161_MOESM2_ESM.xlsx-Table_S3-Unnamed_1402

Genes (8): ANAPC10, BAIAP2L2, BMPR1B, CHORDC1, ELOVL1, FXR1, GRB10, KCNJ16
Column: 41593_2022_1161_MOESM2_ESM.xlsx-Table_S3-Unnamed_1403

Genes (8): ATP5PF, BTBD3, COBL, IL6ST, KCNK12, LONP1, RMND1, ZNF254
Column: 41593_2022_1161_MOESM2_ESM.xlsx-Table_S3-Unnamed_1404

Genes (8): ARHGAP33, CYB5R2, CYSLTR1, FZD7, KCNMA1, PATJ, PIK3C3, SERPINB2
Column: 41593_2022_1161_MOESM2_ESM.xlsx-Table_S3-Unnamed_1405

Genes (7): ARPC2, FAAP100, KCNMB1, OFD1, RBM12, RORA, SACK1G
Column: 41593_2022_1161_MOESM2_ESM.xlsx-Table_S3-Unnamed_1406

Genes (7): DEDD, DIDO1, KCNMB2, LYPLA1, MAP7D3, RPL6, ZNF222
Column: 41593_2022_1161_MOESM2_ESM.xlsx-Table_S3-Unnamed_1407

Genes (7): ACOT13, CA5A, CXCL5, KCNMB4, LIN7B, LTN1, NUDCD1
Column: 41593_2022_1161_MOESM2_ESM.xlsx-Table_S3-Unnamed_1408

Genes (8): ARIH2, IVNS1ABP, KCNN3, MCEE, MED13L, PSAP, TPST1, TSPAN2
Column: 41593_2022_1161_MOESM2_ESM.xlsx-Table_S3-Unnamed_1409

Genes (6): ACOT13, ATP5MJ, KCNN4, MYT1, SEZ6L2, ZFAND5
Column: 41593_2022_1161_MOESM2_ESM.xlsx-Table_S3-Unnamed_1410

Genes (8): ARHGAP25, CEP250, KCNS1, MED11, NLK, SLC25A6, SRP54, UBE2W
Column: 41593_2022_1161_MOESM2_ESM.xlsx-Table_S3-Unnamed_1411

Genes (7): ACP5, AEBP1, CPT2, ECI1, KCNT1, NFIL3, SFPQ
Column: 41593_2022_1161_MOESM2_ESM.xlsx-Table_S3-Unnamed_1412

Genes (7): DOLK, GRAMD4, KCNT2, MAPKAPK5, SGK1, SH3TC2, SLC22A17
Column: 41593_2022_1161_MOESM2_ESM.xlsx-Table_S3-Unnamed_1413

Genes (7): ANKHD1-EIF4EBP3, CPAMD8, EIF5AL1, KCTD12, MATN1, SRF, UGGT2
Column: 41593_2022_1161_MOESM2_ESM.xlsx-Table_S3-Unnamed_1414

Genes (8): BLK, DCTD, ELOVL1, KDM4C, LRMDA, SLC35A1, TELO2, TNFSF9
Column: 41593_2022_1161_MOESM2_ESM.xlsx-Table_S3-Unnamed_1415

Genes (8): CDK2AP1, DIP2C, EGLN3, HPGD, KDM5C, KLHL36, SGK2, SOBP
Column: 41593_2022_1161_MOESM2_ESM.xlsx-Table_S3-Unnamed_1416

Genes (7): AGPS, FASTKD2, KDM6B, KPNA3, LRP4, POLD2, SGCB
Column: 41593_2022_1161_MOESM2_ESM.xlsx-Table_S3-Unnamed_1417

Genes (7): CDK10, CMC2, HERC3, KHNYN, RAB9A, RBP3, RTN1
Column: 41593_2022_1161_MOESM2_ESM.xlsx-Table_S3-Unnamed_1418

Genes (8): ARPP19, BLTP2, PAFAH1B1, PIANP, PTPN18, SDHA, SERPINE2, ZSCAN18
Column: 41593_2022_1161_MOESM2_ESM.xlsx-Table_S3-Unnamed_1419

Genes (8): ATP2B1, CDIP1, HLA-B, IRAK2, PCLAF, RHPN2, RNF14, TH
Column: 41593_2022_1161_MOESM2_ESM.xlsx-Table_S3-Unnamed_1420

Genes (8): CHRNB3, DHRS1, GSE1, OPHN1, PLD1, PTPRN2, RIPK2, WAC
Column: 41593_2022_1161_MOESM2_ESM.xlsx-Table_S3-Unnamed_1421

Genes (7): CYP4F12, FOXC1, KIAA0232, NR1D1, PTPN9, SGSH, SMPDL3A
Column: 41593_2022_1161_MOESM2_ESM.xlsx-Table_S3-Unnamed_1422

Genes (8): AREL1, BTG1, DENND2C, MEF2C, NKG7, PALM3, SLC1A1, ZNF146
Column: 41593_2022_1161_MOESM2_ESM.xlsx-Table_S3-Unnamed_1423

Genes (8): ABCA2, AVL9, BGLAP, COL4A1, EPHX1, KIAA0319, SPATS2L, TTC1
Column: 41593_2022_1161_MOESM2_ESM.xlsx-Table_S3-Unnamed_1424

Genes (5): CAV1, ECPAS, FOXO1, HEYL, PSAP
Column: 41593_2022_1161_MOESM2_ESM.xlsx-Table_S3-Unnamed_1425

Genes (8): ABCD4, CCT2, CTIF, DCDC2, FRMD4B, GREM2, SAFB2, WNK3
Column: 41593_2022_1161_MOESM2_ESM.xlsx-Table_S3-Unnamed_1426

Genes (6): CHD1, CLN6, GNAL, PIP5K1A, SLC46A3, TPX2
Column: 41593_2022_1161_MOESM2_ESM.xlsx-Table_S3-Unnamed_1427

Genes (8): ANAPC13, ASMT, C2CD5, CCHCR1, DYRK1A, RBM14, TMEM100, ZNF791
Column: 41593_2022_1161_MOESM2_ESM.xlsx-Table_S3-Unnamed_1428

Genes (6): EBF3, GPR34, IFNAR2, KATNIP, MORC3, ZFYVE19
Column: 41593_2022_1161_MOESM2_ESM.xlsx-Table_S3-Unnamed_1429

Genes (7): CHRNA2, CPT1A, JAK3, JMJD1C, PLXNB2, PPP1R26, S1PR1
Column: 41593_2022_1161_MOESM2_ESM.xlsx-Table_S3-Unnamed_1430

Genes (7): COASY, GLOD4, HHEX, PPP3CB, PSMB9, STIM2, WWP1
Column: 41593_2022_1161_MOESM2_ESM.xlsx-Table_S3-Unnamed_1431

Genes (6): AK2, KCTD12, NADK2, PA2G4, PHF20L1, PTCHD1
Column: 41593_2022_1161_MOESM2_ESM.xlsx-Table_S3-Unnamed_1432

Genes (7): CDKN1A, CYP27A1, EXT1, GOPC, GZMB, MAGI3, ZSWIM8
Column: 41593_2022_1161_MOESM2_ESM.xlsx-Table_S3-Unnamed_1433

Genes (8): AIRIM, CLCNKA, CYC1, DAGLA, ELAPOR2, IL16, SH3BGRL, TMEM63B
Column: 41593_2022_1161_MOESM2_ESM.xlsx-Table_S3-Unnamed_1434

Genes (6): ATOSA, BEX4, LTB, PLEC, RAB21, ZNF711
Column: 41593_2022_1161_MOESM2_ESM.xlsx-Table_S3-Unnamed_1435

Paper: PMC9630117 (part 9 of 13)
